Paper: PMC11717704
Source: Rummagene, which extracts columns of genes from supplementary tables. Genes are given as human symbols even where the study used another organism, and not in the table's order.

Column: 41375_2024_2431_MOESM8_ESM.xlsx-SupplTable_6_UP_in_R-Unnamed_1
Genes (1425): WASF3, ELAPOR2, MCM5, AFMID, BCL9L, CCDC34, RPS16, BRIP1, NT5DC2, APOBEC3B, TXN, TIMM23, TRAPPC2L, CYB561A3, HSPE1, TTLL12, ZNF836, SPAG5, POLR2K, GOT1, PSMC3IP, LBH, LPXN, NEK6, RPS3, RFC5, MTX1, MTHFD2, RPS18, EIF6, EIF4A1, RPH3AL, GSN, CBX4, SAC3D1, POLR2J, SUCLG2, UBXN11, TNFAIP3, GRPEL1, PPIL1, IDI1, MATR3, CTSB, TRAPPC4, SGO1, RPS13, LRR1, CTU2, MRPL37, CENPM, HSP90B1, MRPL4, HLA-DPA1, RBL1, KIF14, RPL15, HMGB1, RDM1, CDC123, SNTB1, ARID3A, CCT5, KLF6, UBE2C, H2BC15, FARSB, SRRM1, COPS3, SPATA33, TUBA1B, TUBA4A, SMIM14, NFIL3, TMC8, HSD17B8, SUV39H1, PSME2, FANCI, NDUFS2, CCDC167, NDUFC2, NAA25, NACA, HLA-DPB1, POLA2, JPT1, POP5, SNAPC4, RBM43, CNPY3, LGALS9, SEPHS1, AEBP1, SYNGR2, ZWINT, TMEM154, PHF5A, ZAP70, PRDM15, EPSTI1, POLR3K, CCL4, FDPS, RUNX2, TUBB2A, S100A6, SHC1, NCR3, SNRPB, JAML, CARM1, LRP8, MRPL18, ACAT2, NFKBIB, NASP, PTPMT1, CALR, MRPL16, NFKB1, DNA2, EEF1B2, CACYBP, SPOUT1, SNRPD3, CYB5R2, BEX2, TOMM6, PGP, RHOG, PRKAR1B, GEM, TNFRSF17, SUB1, RBM47, TRUB1, H2AC13, DDX21, RPL34, CDC34, SPINDOC, MAP3K7CL, TAPBP, H1-1, CDYL, NDC80, ETV6, KIF9, RPS6, HRK, ERP29, IL4R, SLC7A5, CARHSP1, BFSP2, SEPTIN2, RIPOR2, ANAPC11, GPX7, TROAP, DLGAP3, TIMM22, UBAC1, CD9, RPL5, PSMA8, PLEKHH2, MIIP, MED31, TMEM222, RPL23A, REXO5, CRTC3, GINS4, HLA-DRA, USP7, SMDT1, METTL2A, YWHAH, DYNLL2, SCO2, NOCT, CHCHD10, CSNK2A2, GRK2, CKS1B, SLC19A1, BRCA1, CLSPN, GLRX, RPL23, CASP8AP2, GNB4, DONSON, RPS26, RRP7A, PLK1, PRKCB, RPL3, NUTF2, DUT, SRGN, GLUL, GADD45B, CDKN2C, TEDC1, FCGR2B, NAA50, APRT, SNX11, COXFA4, KIF22, MAPRE1, RPL9, UTP4, TSLIG1, HDGFL3, MFSD2A, UCK2, SOD2, POLE4, RGS9, SMYD5, FUS, ATAD5, HNRNPAB, CHTF18, RPS15A, CD1C, FBXO5, LDLR, PARVG, RGS19, RFC4, RPL36, RPS17, UHRF2, ANK1, SMIM13, H4C1, CDKN2AIP, COX14, NUBP1, H2AJ, RUMY2, LIMK2, GPSM3, PCNA, BEST1, ZBTB2, RTEL1, PUSL1, SP110, KNL1, MCM2, CTSA, CORO1A, CYCS, MELK, PSMC5, RAD51, H2AC7, H2BC9, ZNF395, RGS2, EBI3, STAG3, ZDHHC12, MCM3, RBM38, RNASET2, NBEAL1, PBDC1, SELENOI, PHC2, TCF19, LMNB2, HLA-A, SNU13, NDUFAF4, TMEM106C, SLC4A1AP, GINS1, SNRPD2, GPATCH4, RNGTT, PLPP1, HSPH1, RPL7L1, SNRPG, RAC2, DCTPP1, COX6C, BOLA2, TPM3, TAF8, TOMM22, MEMO1, EGR3, SLC43A2, H2BC12, PLEK, DUSP2, TCHP, FAM204A, HMBS, NEXN, MAZ, CCR10, LSM4, MILR1, RABGGTB, FIRRM, GTPBP4, RPL12, RIMKLB, CDCA3, NFKBID, CKAP2L, SHCBP1, EXOSC9, MAPK10, ZNF598, XBP1, H4C5, DARS2, NPM3, MCM8, MT1X, IER3, ABHD5, SLC25A39, ESCO2, EEF1E1, ACY3, E2F2, METAP2, TNFRSF13B, BPHL, RNASEH1, PSMB10, FAM120A, CCR6, MAN2B1, PPP1R7, POLR1G, CD83, FAM111B, GTSE1, ARHGAP17, FAM43A, NOP16, PAQR4, NME1, DNAJB1, IFI30, SNX9, RNF4, BIRC5, RNF135, SH2D2A, H3C7, FCRL5, POLD1, MARCKS, FANCG, SLC25A33, TK1, TNF, H2AC16, IL32, PBX4, ECD, RPS3A, PCED1B, DHDH, ACTL8, PDF, H2AC4, GRK6, PTPRG, PHKG2, CENPF, BCS1L, SUZ12, AP1S3, HERC5, CDV3, HAUS5, IMPDH1, METAP1D, RNF38, MT-ND1, SLC15A3, SESN1, POLR2C, DDX3Y, MYO7B, HSP90AA1, RASGRF1, CDT1, ASPM, BBC3, TSPAN33, CIP2A, CAMTA1, CCDC124, H4C13, C12orf75, TYMS, SLC15A4, CYRIA, AIM2, MED10, CHD7, CCL3, RGPD2, NCAPG, NCOR2, NABP1, GINS3, KIFC1, GPAT2, TGFB1, HSPA14, H2AC11, SMC2, CKS2, CDKN1B, BARD1, PPP1R13B, FAM50B, NFYB, MRPL11, CENPW, DOK7, NDUFB6, NPLOC4, MEST, CIB1, H2AC8, CFAP20, DDX39A, NOM1, MRPL24, CDCA2, TAGLN2, FOXM1, VPS36, STIP1, RYK, RRM2, C19orf53, SS18L2, NDE1, MT2A, DLST, H4C9, NDUFA12, TRAF3, RCC1, RREB1, CDCA8, EIF3C, MRPL23, CADPS, ZNRD2, RPL22L1, LIAS, TES, YTHDF1, GPR65, EIF1, LRRC37A2, TUBB2B, ENSA, AURKB, RIPK2, RPS27A, MKKS, RPL37, ESPNL, LMF2, SELENOH, BPGM, H2BC13, PPIH, POLR1E, CDC45, ALOX5AP, EMG1, HHEX, TRIM25, CRELD2, DISP3, HJURP, PCDHGA12, VDAC3, RBX1, C9orf78, PPP1R18, H1-4, ANXA6, UBALD2, ADAT2, FMNL1, SRSF10, TIPIN, RASSF1, RAE1, TMEM209, TOR1AIP1, ATP5MJ, RPL4, TEDC2, H3C8, NSF, XRCC6, TACC1, MT-ATP6, TAB1, PKMYT1, AK6, CDC20, TUBB4B, JMJD8, ALDH7A1, SRSF7, RPS25, MRPL27, MRTO4, BAIAP2, ODC1, LY9, RNASEH2A, CABLES2, SSB, GPN1, CHCHD4, CENPB, SCAMP5, COMTD1, MRPS6, ELOB, TRAF4, EMP3, ANXA7, HSPA5, RABL6, EGR2, LCP2, HLA-DQA2, CDK1, SMG6, PAAF1, ATP11A, ADAP2, NRROS, ZNF367, SNAI1, PTTG1, IDH3A, MCM7, SLC29A1, MBD3, BRCA2, GTF3C6, ISOC2, ADI1, FADS2, PSME3, TRMT61A, NDUFAB1, TMEM258, RPS11, RPL29, UQCR10, SNRPC, SNRPA, H2BC14, RPL6, DHFR, LAPTM5, CSKMT, H4C8, DUS3L, WWP2, SRGAP2B, VIM, DUSP12, STOM, ATAD2, YIF1B, TFEB, H3C4, TPK1, BRI3, PPCDC, FAM76B, CENPX, KIF20B, NLRP11, TRPM4, FLNA, CCR7, SLC25A10, CCNB2, RPS15, GTF2IRD2, PGAP6, LDOC1, HNRNPDL, RILPL2, NUDT15, DAZAP1, DIP2C, ARHGAP27, PAK1, PSMD4, SLC3A2, PKN1, VPS29, POP7, SF3B4, DENND5A, TMEM87A, NFKBIZ, B2M, PPIB, FAM107B, GIT1, PRKAB1, ATG4B, NEDD4L, ESYT2, ATP5MC3, RPS10, TSPO, SNRNP25, RPL27A, GAR1, TRAF2, FGR, PIK3C2B, CCDC86, INCENP, TOR3A, SLA2, POLR3C, INO80E, MTSS1, TCL1B, YEATS4, USP53, PLEC, ESF1, RPL8, RBFA, SPC25, TMA7, ARHGEF26, FUOM, DPY19L2, MRPS12, TET2, S1PR1, CMC2, KIF18B, LY6E, SACS, ARL6IP1, RPL35A, CENPK, ADRB2, PSMD9, SARDH, H1-2, GATAD2A, ACTR5, ASF1B, SRA1, NEIL2, SAE1, EXO1, SLC25A45, DNAJA3, SMN1, DZANK1, H2BC3, BCL2A1, SBDS, TMSB10, PMPCA, CSRNP1, PYHIN1, H1-3, ALDH16A1, PCLAF, GANC, FOSB, DNAJA1, WDR83, ABCB8, GRN, TSPYL5, CASP4, TYW1B, EPS8, EML6, DSCC1, PRDM1, TFAM, MDFIC, CHCHD2, NAB2, VPS37B, FAM168A, H2AC14, RPS7, HMGB2, CDK4, DAP3, CLMB, NUCLEOLIN, MXD1, NCAPD3, METTL1, NELFCD, ABHD12, HAGHL, CDK5RAP1, ETHE1, ZNF831, UPP1, EBP, SPA17, FBLN2, SLC2A4RG, CEMIP2, LMBRD1, PTPN1, CDC6, RHOT2, ZMYND19, ZFP36, TMEM201, HNRNPF, TBL3, ORC1, NUSAP1, UBR7, DDIT3, NAPSA, ZNF335, PLK3, ICMT, CLIC1, RPS19, XYLB, TMEM238, PDAP1, FADS1, HSPA1B, INO80C, TACO1, CDK2, XPO4, FASN, HMGN2, UFD1, CELF2, SLC12A4, TMEM141, MRPS7, MRPL48, RPL32, PPP1R14B, NR4A1, CHAF1A, SUGCT, DCPS, DTYMK, NCAPH, ARL4C, TOMM7, BAK1, PAK1IP1, ENTPD1, SP140, UBL5, ST8SIA4, ATF3, CYP1A1, H1-5, RPL24, RGMB, DLEU7, LMO2, TRIAP1, CLEC11A, HDGF, POLR2I, RNPEPL1, MGST1, DNAJC27, PIP4K2A, MT-CO3, SMARCD2, TAMALIN, PRNP, POLE3, CENPN, XAF1, CXCR5, CDC25A, TOMM5, H2BC11, AEN, MRPL15, DYRK4, ATAD3A, DNPH1, SAT1, TUBG1, H2AC15, SH2D3C, PTGES3, ATF7IP2, PHB1, H4C3, MPHOSPH10, SRM, FZD3, PA2G4, RNH1, CAPG, POLR1F, NMT1, PAXX, MRPL13, SNRPA1, DNAJC15, DNAJC2, MRPL57, HRAS, WDR62, ABCA1, ANP32E, NME2, COX8A, SRP14, SLC25A19, ATG2A, FOCAD, PCBP1, PIDD1, TRAIP, PARVB, CD69, AMFR, CBFB, MREG, DEK, POMZP3, HLA-DQB2, XRCC3, LETM2, PFDN2, TUBB, PLAC8, MVK, RPSA, NUDT16L1, GSTM4, EIF3H, SH2B3, COL5A1, HMGXB4, MCM4, DRG1, OSBPL11, H4C2, IFITM1, TOMM40, MRPS18A, PPIG, PRKCD, PLIN2, BOLA3, ELP3, CLUH, MPDU1, DHODH, SATB1, B4GALT2, CPM, RPL39, ALYREF, GMNN, MKI67, RPS20, HELLS, COTL1, UHRF1, FOXK2, GRK5, TAF1D, SMPD4, DRC11, CARD11, SLC7A6OS, TIMM21, PHYHD1, MRPS15, BIK, TIGAR, PTCH2, TPX2, EXOG, RASSF6, COQ7, RPL17, CDK10, SLC23A2, ENOSF1, HOMER3, U2AF1, PREX1, SMCO4, PLK4, SHISAL2A, ARL2, SCIMP, FCRL1, DAB2, PPIA, MSH5, RPL21, ATP5MC1, KRR1, IGFLR1, THEM4, SGPP1, IGSF8, GUCD1, H2AC20, H2AX, H3C1, MND1, EEF1G, KLF2, TMEM242, AMOTL1, OAZ1, CWC15, GLIPR1, TMEM109, CCL5, UBE2L3, SRP72, POLQ, RELT, NDUFB2, RPS12, GPX4, APOBEC3C, SKA1, RBM34, CEP164, IL21R, ARPC5L, METRN, ABI3, RSL1D1, LIN7C, CDADC1, RPLP1, MRPL21, CFL1, E2F8, KBTBD8, BRIX1, CCDC57, BNIP1, RNF168, H2BC17, ITGAE, CNBP, MNS1, MRPL43, HAUS2, BATF, DDX11, MAJIN, RANBP1, SRRT, PDLIM2, SYNJ2, HIRA, ZFAND2A, HAT1, RPS24, ADRM1, CYBA, TIMM8B, PEX16, BRD7, PGBD1, GSTO1, EIF2S1, EPHA4, H2AC12, SNRPD1, NOTCH4, H4C4, RPL28, MCM10, TRIB3, LHFPL6, KIF23, PTBP1, MRPL49, ECI2, HSPA1A, CHRAC1, UTRN, NDUFA6, CDKN1A, PKIG, ELOVL6, ALPL, FRY, PCLO, FCRL3, LTV1, FAS, ADISSP, POLR2F, ADPRHL1, CD3D, PCK2, TMEM126B, EXOSC7, PTP4A3, BUD31, WDR76, ANAPC15, TRPC4, PSME1, ZCRB1, MANBA, FH, PLD4, FERMT3, EXT1, MZT1, VCPKMT, NUDT8, RPRML, H3C3, GRIK3, H2BC18, FCRL2, TUBA1C, CENPS, IFITM2, KPNA2, TPT1, CKAP2, PINLYP, SLC43A3, TMEM208, MRPL51, POLR2M, H3C13, NPIPB11, OTUD1, NDUFAF3, FABP5, ACP3, KMT2B, JUND, RSRC2, SEMA7A, DNLZ, POLR2L, BICDL1, SFMBT2, PFDN4, POMP, MSTO1, NR4A3, CNPPD1, H4C6, PSMD1, H2AC21, NCF4, ACOT7, MRPS28, SNRNP40, CD320, ELOC, VCL, LMNB1, AP3B1, RUVBL1, ARPC2, PINX1, NRP2, RPL30, HSPA6, CCNB1, DUSP10, BCAP31, NACC1, SPCS1, FAM53C, NDUFA9, RPS9, LILRB1, RPL26, FAM24B, AKT1, CHD1, RPL35, HLA-E, DTL, FEN1, SPTBN2, CGAS, GPR183, TOP2A, ALKBH3, ECEL1, PIK3IP1, COIL, MRPL14, SOD1, LYAR, DSN1, RRN3, MTFR2, ARPC1B, CDCA5, PCSK7, CCDC12, CYBB, USP1, KYNU, MSRA, BAMBI, NLRP2, REPIN1, DUSP5, CRIP1, HMGN5, BUB3, PTPRJ, NANS, PTPRS, MYBL2, TEX30, KATNB1, CTBP1, RHOBTB2, DNMT1, MRPS10, SERBP1, ANLN, TRMT112, IER5, POLR3G, MRPS5, DUSP1, LFNG, ARHGDIA, NR4A2, TASL, PRIM1, UBE2T, RNPS1, DDT, CYB5B, RPS28, RPL27, AIDA, GAPT, ACSS1, UQCC3, RUFY3, NIFK, HVCN1, GPS1, PFDN5, TSEN54, PGGHG, TLE1, HDAC9, MOB1A, SAMD7, COX6A1, IFT57, NENF, EGR1, ZC3H12A, PRKACA, OIP5, SIVA1, FHOD3, DEMA1, NUP58, PCYT2, CHEK1, LIMS2, TTL, JUP, NINJ1, TFDP1, PDE4D, MMAB, CPTP, RAN, SLC2A9, SPP1, RUSC1, CD74, MLST8, TMEM126A, HSP90AB1, ARL11, H3C2, ENTR1, APH1A, ARHGAP11A, H2BC5, DDX47, PPP3R1, TMBIM1, MASTL, RPS10-NUDT3, H2BC21, CDK2AP2, NRM, CTC1, GID8, PIM3, MRPS18B, PECR, PRR13, DDB2, SIGIRR, CHI3L2, MPEG1, PSMG3, MPC1, GTF2H3, CCDC25, RARA, METTL2B, RAD54L, POLR2E, RGS16, UBA52, PVRIG, COQ3, NQO2, CCT7, GLO1, HLA-DRB1, BIN1, RRP12, HTR3A, DHRS4L2, MRPL40, MEIOC, H2AZ1, RANGAP1, CLEC2B, SH3GLB2, E2F7, PHPT1, RPL41, ZBTB38, PIM1, GPER1, NOLC1, PPP1R15A, RAD51AP1, LIG1, SERPINB1, RPL11, NAA38, GNG7, EML4, CD52, TADA2B, POFUT1, ISG20L2, CREG1, SBF1, SAMHD1, FLT3LG, RPRD1B, PSMB3, EXOSC8, DUS1L, PTPN7, RPL10A, PNP, NDUFA7, H3C12, MRPL1, ECE1, NUF2, JUN, TSFM, E2F1, DERL3, SELL, PLEKHM2, MRPL12, H3C10, SLC38A2, SPC24, MAP3K8, RPL22, H3C11, RPL13, HIGD1A, SFXN2, HCFC1R1, PMAIP1, RPLP2, CCNA2, SRPK2, FJX1, VPREB1, RPS14, STIL, CENPU, RNF166, SAR1A, GMEB2, SMC5, OSER1, UBE2L6, FOS, DOHH, PBK, RFWD3, RPL18, BCL2L11, MICOS10, TIMM13, NRIP1, ZNF35, PSMB9, DBF4, NOP58, NIPA2, CARD16, COX4I1, PLVAP, FTH1, CD300A, NTF3, CORO2B, TLE3, OXCT2, ATP5MF, SERPINF1, MOSMO, BSG, BANF1, NDUFB3, ADCY3, S100A10, PAG1, BUB1B, PDXK, PPP2R1B, TIMM10B, CDCA4, IL7R, GLYCTK, ARRDC3, DIAPH3, UCHL5, RPL19, H3-3B, CHAF1B, RPL37A, PYCR1, RAPGEF2, GPR18, GMPPB, ARHGAP44, MCM6, CIBAR2, VEGFB, PAXIP1, NDUFB9, DNAJC9, DOCK8, FAM3C, MYL6, PDRG1, CTPS1, MAPK12, PHF19, S100Z, MAD2L1, RPL7A, VASP, MAGOHB, GM2A, BST2, NUCB1, FANCD2, ELK3, SRPRA, BAX, PUS10, SKA3
